Paper: PMC11629216
Gene lists read by software from the paper's tables and supplementary files (Rummagene). Names were converted to human gene symbols, whatever the organism studied; row order is not kept.

Column: main.nxml-Table_2-Marker
Genes (5): CD274, KRT19, PDCD1LG2, TP53, VEGFA
